Paper: PMC9124956
Source: Rummagene, which extracts columns of genes from supplementary tables. Genes are given as human symbols even where the study used another organism, and not in the table's order.

Column: fgene-13-849834.nxml--Upregulated_genes
Caption: nodes with degrees >15 are considered to indicate “hub proteins” and are presented in **Table 5**  Top 15 hub genes with high degrees of connectivity in patients with KDIL1BITGAMTLR2CXCL8SPI1S100A12MMP9PRF1TLR8TREM1CD44UBBFCER1GIL7RFCGR1A
Genes (25): CEP170, FAM177A1, IL1R2, LIMK2, FCAR, FCGR1A, C19orf38, ANXA3, ALPL, S100A12, SOD2, PPFIBP1, MBD3L5, CYSTM1, HMX3, KIR2DL5A, PPM1A, OSGIN1, HP, MCEMP1, H2AC20, C1QB, KCNJ15, RBMS1, CCPG1

Column: fgene-13-849834.nxml--Downregulated_genes
Genes (19): NR1I2, TXNDC5, ADGRG1, SLAMF6, RUNDC3A, GNLY, TLE5, TMEM204, SIRPG, GZMK, OXNAD1, PYHIN1, IL7R, IL32, POLR3GL, ITM2C, SAMD3, LRRC4B, RNF213

Column: fgene-13-849834.nxml--Genes
Genes (15): CD44, S100A12, UBB, TLR8, ITGAM, PRF1, IL1B, FCER1G, SPI1, IL7R, MMP9, CXCL8, TLR2, FCGR1A, TREM1
